Paper: PMC7821194
Gene lists read by software from the paper's tables and supplementary files (Rummagene). Names were converted to human gene symbols, whatever the organism studied; row order is not kept.

Column: EJI-51-231-s001.doc-2-Primer_Probe
Caption: Supporting Information  Click here for additional data file
Genes (26): ACTB ADORA1 ADORA2A ADORA2B ADORA3 ANGPT2 B2M BST2 CD69 ELOVL6 EPSTI1 ERG HES1 ICAM1 IFI6 IGF1 IL6R KDR MX1 NT5E OAS2 OGDH S1PR1 TGFB1 TRAF6 ZNF366
